Source: Rummagene, which extracts columns of genes from supplementary tables. Genes are given as human symbols even where the study used another organism, and not in the table's order.

Genes (10): CXCL8, IL2, IL22RA1, IL23A, IL6, IL7R, IL9, TGFB1, TNF, TNIP1
Column: kead238_supplementary_data.pdf-1-IL1Ra

Genes (5): CXCL10, CXCL3, CXCL9, PF4, PPBP
Column: kead238_supplementary_data.pdf-2-IFNG; kead238_supplementary_data.pdf-6-IFNG; kead238_supplementary_data.pdf-6-IFNG_1

Genes (5): CCL22, CCL3, CCL4, CCR6, CCR7
Column: kead238_supplementary_data.pdf-2-CSF2; kead238_supplementary_data.pdf-6-CSF2; kead238_supplementary_data.pdf-6-CSF2_1

Genes (5): CXCL8, IL6, IL7R, IL9, TGFB1
Column: kead238_supplementary_data.pdf-3-TNF

Genes (9): CXCL8, IL22RA1, IL23A, IL6, IL7R, IL9, TGFB1, TNF, TNIP1
Column: kead238_supplementary_data.pdf-5-IL2

Genes (6): CXCL8, IL23A, IL6, IL7R, IL9, TGFB1
Column: kead238_supplementary_data.pdf-7-TNF; kead238_supplementary_data.pdf-7-TNF_1

Genes (5): IL15, IL18, IL1A, IL1B, IL2
Column: kead238_supplementary_data.pdf-7-IL22RA1; kead238_supplementary_data.pdf-7-IL22RA1_1

Genes (6): CXCL10, CXCL3, CXCL9, IFNG, PF4, PPBP
Column: kead238_supplementary_data.pdf-8-Unnamed_0

Genes (7): CCL2, CCL22, CCL3, CCL4, CCR6, CCR7, CSF2
Column: kead238_supplementary_data.pdf-8-Unnamed_1

Genes (5): CCL11, CCL17, CCL18, CXCR5, IL10
Column: kead238_supplementary_data.pdf-8-Unnamed_2

Paper: PMC10836970
